Gene lists read by software from the paper's tables and supplementary files (Rummagene). Names were converted to human gene symbols, whatever the organism studied; row order is not kept.

Genes (920): ABCC11, ABCC5, ABHD14A, ABTB1, ACADL, ACOX2, ACSF2, ACSL3, ACVR2B, ADAM8, ADAMTSL4, ADARB1, ADGRB1, ADGRL2, ADORA2B, AIRIM, AK5, AK8, ALDH2, ALDH7A1, ALDOC, ALOX15B, AMER1, AMOTL2, AMT, AMY1C, AMZ1, ANK3, ANKRD29, ANKRD62, ANTXR1, ANXA6, AP3M2, APBA2, APCDD1, ARHGAP20, ARHGAP27, ARHGAP39, ARHGAP4, ARHGAP44, ARHGEF18, ARHGEF25, ARID5A, ARL4C, ARRDC4, ASAP3, ASB6, ASIC1, ASPH, ASZ1, ATP1B3, ATP2A2, ATP2B4, ATP6V1E2, ATP6V1G2, ATP8B2, ATRIP, AUTS2, AXIN2, AZGP1, AZI2, BAGE4, BAHCC1, BARD1, BARX1, BATF3, BIK, BMERB1, BMF, BMP6, BMPR1B, BNIP2, BNIP3L, BOK, BRD3OS, BTG1, BTN2A1, C11orf96, C12orf76, C1QTNF6, C1R, C1orf122, C1orf21, C20orf141, C22orf39, C3orf70, C8orf58, C9orf50, CA13, CABCOCO1, CABLES1, CALCOCO1, CAMTA1, CAPN2, CASTOR1, CAVIN1, CBLB, CBLN2, CC2D2A, CCDC144A, CCDC174, CCDC186, CCDC191, CCDC57, CCDC71, CCDC71L, CCDC88B, CCNO, CCR1, CD302, CD83, CD99, CDC42BPA, CDCA8, CDH15, CDH18, CDH6, CDIP1, CDK20, CEP170, CEP41, CERCAM, CERS5, CETN2, CFAP68, CFAP69, CFAP70, CFAP92, CGNL1, CHMP1B, CHN1, CHPF2, CHST15, CIART, CIMAP1B, CKAP4, CLASP2, CLEC3B, CMTM3, CMTM7, CNN3, CNPY3, CNPY4, CNTN3, COL18A1, COL23A1, COL6A2, COL7A1, COLEC11, COLGALT2, COQ10A, COQ8A, COTL1, CPLANE1, CPNE3, CPS1, CRELD1, CRELD2, CROCC, CRYBG3, CSPG4, CSRP2, CT45A1, CT45A5, CTHRC1, CTIF, CTSF, CXorf49B, CYB561D2, CYTH3, DACH1, DACT3, DCAF4, DCBLD2, DCN, DDIT3, DDIT4, DDN, DDR1, DERL3, DIO2, DIPK1A, DIPK2A, DISC1, DLK2, DLL3, DNAAF11, DNAAF19, DNAJB11, DNAJC1, DNAJC19, DNMT3A, DOK6, DPM3, DSEL, DUSP22, DYNLRB2, DYRK4, DZIP3, E2F5, EBF4, EBLN2, EBPL, EDNRA, EEF1D, EFCAB6, EFNA5, EFNB3, EGFR, EHBP1L1, EHD3, EIF4A2, EIF4B, ELAC1, ELOVL5, EMID1, EMILIN3, EML1, EMP2, ENAH, EPB42, EPHA10, EPHA3, EPHA4, EPHA5, EPHA7, EPHA8, EPHB2, EPHX1, EPM2AIP1, ERO1B, ERRFI1, ETFBKMT, ETNK2, EVL, EXTL1, EXTL2, EZHIP, F3, FAM110B, FAM117A, FAM13B, FAM171A1, FAM174B, FAM43A, FAM43B, FAM78B, FAM89A, FAM90A1, FBLN1, FBXL17, FEZ1, FGF8, FIGNL2, FJX1, FKBP5, FLII, FLNB, FLOT1, FLRT2, FNDC4, FOXD4, FOXG1, FRMD3, FSD1, FSIP1, FSTL1, FTCD, FTL, FUT4, FXYD6, FZD2, FZD4, FZD7, GAL, GALNT16, GALNT8, GAS1, GCNT1, GDNF, GFOD1, GFPT2, GHR, GLIPR2, GLMP, GLT8D1, GM2A, GNB4, GNE, GNG13, GOLGA8A, GP1BB, GPCPD1, GPR161, GPRC5C, GPSM1, GPX3, GPX7, GREB1L, GRIA4, GSC, GSDMB, GSDME, GSTA4, GSTM2, GTF2E1, GTF2IRD1, GXYLT2, HACD1, HAS3, HDAC5, HEG1, HEMK2, HERPUD1, HEXIM2, HEY1, HLX, HNRNPA0, HOGA1, HSF1, HSP90B1, HSPA12A, HSPBAP1, HTR7, HTRA1, HYAL2, HYOU1, IER3, IER5L, IFFO1, IFFO2, IFI6, IFT122, IFT140, IFT38, IGDCC3, IGF1R, IGFBP1, IGFBP2, IGFBP3, IGFBPL1, IGSF8, IL20RB, IL23A, IL6R, IMPACT, IMPDH2, INTS3, IP6K2, IQCB1, ISG20, ITGBL1, ITM2B, ITPRID2, IZUMO4, JDP2, JPH3, KANK1, KAT6A, KBTBD11, KCND2, KCNG1, KCNJ8, KCP, KDM5B, KDM7A, KIAA1143, KITLG, KIZ, KLF13, KLHDC8B, KLHL24, KLHL31, KLHL35, KLRG2, KMT5A, KRABD3, KRT15, KRTAP19-2, LAMB2, LAMC3, LARP6, LAT, LDHD, LEF1, LEKR1, LENG9, LETMD1, LHX6, LIAT1, LIFR, LINGO4, LKAAEAR1, LMLN, LNP1, LRFN4, LRFN5, LRIG1, LRIG3, LRP1B, LRRC34, LRRC4C, LRRC58, LRRC73, LRRFIP2, LTBP3, LUZP2, LY6E, LZTFL1, MACIR, MAF, MAFB, MANF, MAOA, MAP1B, MAP3K12, MAP6, MAPK8IP3, MAPKAPK3, MBOAT2, MCCC1, MCM3AP, MCMDC2, MCOLN1, MDH1B, MELTF, METRNL, MEX3A, MFAP2, MGAT5B, MGMT, MIA3, MICOS10-NBL1, MIEF2, MIPOL1, MMP16, MMRN2, MON1B, MORN4, MPRIP, MRAS, MREG, MRPS25, MSN, MSRB2, MST1, MSTO1, MSX1, MT-ND5, MTCL1, MTR, MTURN, MUCL1, MXD4, MYBL1, MYC, MYCL, MYO1B, MYO1F, NABP1, NAMPT, NANOS1, NBPF11, NBPF14, NBPF15, NCBP2, NCK1, NCKAP5L, NDN, NEDD4L, NEK11, NEK4, NENF, NETO1, NEURL2, NFATC1, NFATC4, NICN1, NID1, NME4, NOP53, NOTCH2, NPAS1, NPB, NPHP3, NR1D2, NR5A2, NRROS, NRXN2, NSG1, NUDT16, NXPE3, OAF, OAZ3, OBSCN, ODAD4, OGA, OGG1, OPLAH, ORAI2, ORC2, ORC5, OS9, OSBPL1A, OSCAR, OSCP1, OXSR1, P2RX7, PABPC1, PALD1, PALM, PAN2, PAPLN, PAPSS2, PARD6G, PARP12, PARVA, PBX4, PBXIP1, PC, PCDH19, PCDHB10, PCDHB11, PCDHB14, PCDHB15, PCDHB2, PCDHB9, PCDHGB1, PCDHGB4, PCOLCE2, PCSK1N, PCSK5, PDAP1, PDCD11, PDCD4, PDCD6IP, PDE4B, PDE4D, PDE6B, PDIA2, PDIA3, PDIA4, PDIA5, PDK1, PDLIM2, PDLIM5, PDZRN3, PEX19, PEX2, PFKP, PGAM2, PGBD2, PGM2, PHACTR1, PHKA2, PHOSPHO1, PIANP, PIERCE1, PIGK, PIK3C2B, PIK3R1, PIP4P2, PITX1, PLA2G4D, PLAT, PLCD1, PLEKHG4, PLEKHO1, PLK5, PLPP1, PLTP, PLXNA1, PLXND1, PMEPA1, PMP22, PNMA1, PNMA2, PNMA5, PNMA6A, PNMT, PNPLA3, PNRC1, POGLUT1, POLI, PORCN, PPM1M, PPP1R18, PPP2R3A, PRAF2, PRELID3A, PRKAR2B, PRKCSH, PRKCZ, PRKD1, PRR5, PRRT3, PRRX2, PRSS12, PRSS41, PTGR3, PTK2, PTP4A3, PTPN13, PWP1, PXN, PYCR3, RAB31, RAB3IL1, RAB43, RAB6B, RADIL, RALGDS, RALYL, RASA3, RASD1, RASGRP2, RB1CC1, RBIS, RBP7, RBPMS2, RCAN1, RCOR3, REEP6, RFLNB, RFX5, RFX7, RGS1, RGS10, RGS19, RHOBTB1, RILPL2, RIMBP3, RIOX2, RMDN1, RMP64, RNF122, RNF138, RNF145, RNF150, RNF207, ROBO1, RORB, RORC, RPL15, RPL17, RPL28, RPL29, RPL32, RPL7, RPN1, RPRD1A, RPS6KA2, RPS6KC1, RRP9, RSPO3, RSPO4, RTL5, RUVBL1, RXRA, RYK, SACS, SAGE1, SARDH, SCAF11, SCARF2, SCRN1, SDR42E1, SEL1L, SELENOK, SELENOV, SEMA6C, SENP7, SFMBT1, SFT2D1, SGK3, SH2B3, SH2D5, SH3BGRL, SH3BP4, SH3PXD2A, SHISA4, SHROOM2, SIAH1, SIAH2, SIMC1, SIRPA, SLC16A8, SLC16A9, SLC22A11, SLC22A31, SLC25A36, SLC25A37, SLC25A38, SLC27A1, SLC29A2, SLC2A6, SLC30A2, SLC35D4, SLC38A1, SLC38A2, SLC38A4, SLC39A4, SLC39A6, SLC41A1, SLC41A3, SLC43A2, SLC45A3, SLC49A4, SLC4A3, SLC4A8, SLC5A2, SLC7A7, SLCO2A1, SMAGP, SMC1B, SMOC1, SMOX, SNAI2, SNAPC4, SNED1, SNX21, SORD, SOWAHC, SOX13, SP110, SPACA9, SPEF1, SPIRE1, SPOCK1, SPON2, SQLE, SRGAP2, SRGAP3, SRPK3, SRSF12, SSC5D, SSR2, SSX3, ST3GAL2, ST3GAL6, ST7, STARD13, STAT2, STEAP1, STEAP1B, STK33, STON1, STXBP5L, SUCO, SUSD3, SYCE3, SYNE3, SYNGR1, SYPL1, SYT17, TAF1A, TAF5L, TARP, TATDN2, TATDN3, TBC1D1, TBX1, TBX2, TBX3, TCF4, TCTA, TCTN1, TEAD3, TESC, TFDP2, TGFB1, TGIF1, THRA, THRB, THSD7A, THSD7B, TIAM1, TIGD5, TIGD7, TM2D2, TMA7, TMCC3, TMCO4, TMEM121, TMEM158, TMEM200B, TMEM263, TMEM39A, TMEM44, TMEM50B, TMEM88, TMEM97, TNC, TNFRSF18, TNFRSF25, TNK2, TNNC1, TNS1, TOMM20, TOP1MT, TOP2B, TOX2, TPM2, TRAF5, TRERF1, TRIM11, TRIM46, TRIM59, TRIQK, TSC2, TSEN15, TSHZ1, TSPAN6, TTC16, TTC21A, TTC28, TTC39C, TTC7B, TTYH2, TUBB6, TXNDC16, UBE2E3, UBP1, UBTD1, UBXN11, UCN2, UNC119B, USP13, USP4, USP54, VAPA, VASH1, VASH2, VASN, VAX2, VIM, VIPR1, VPS28, VWA2, VWCE, WBP1, WDR19, WDR26, WDR45, WDR6, WDR73, WFDC3, WNT3, WNT3A, WTIP, XAGE1B, YAF2, YES1, YPEL3, YPEL5, ZBTB16, ZBTB44, ZBTB46, ZBTB47, ZC2HC1A, ZCWPW1, ZFHX4, ZFP41, ZFP62, ZFP69, ZFP90, ZFTA, ZFTRAF1, ZMIZ1, ZMYND10, ZMYND12, ZNF10, ZNF135, ZNF177, ZNF189, ZNF197, ZNF217, ZNF239, ZNF250, ZNF284, ZNF30, ZNF300, ZNF302, ZNF32, ZNF34, ZNF347, ZNF397, ZNF415, ZNF462, ZNF497, ZNF502, ZNF518A, ZNF532, ZNF550, ZNF555, ZNF581, ZNF587B, ZNF605, ZNF610, ZNF614, ZNF621, ZNF654, ZNF667, ZNF682, ZNF696, ZNF7, ZNF707, ZNF717, ZNF727, ZNF75A, ZNF778, ZNF783, ZNF789, ZNF814, ZNF844, ZNF879, ZNF883, ZSCAN1, ZSCAN18, ZXDC
Column: 41467_2026_77701_MOESM4_ESM.xlsx-Table_S2-Supplementary_Data_2_A_list_of_differentially_expressed_genes_regulated_by_NCOA6_in_22Rv1_human_prostate_cancer_cells

Genes (1444): A1BG, A1CF, A2M, ABCA3, ABCC2, ABCC3, ABCC6, ABCG1, ABRACL, ACACB, ACBD5, ACE, ACO1, ACOT7, ACP3, ACSL5, ACSL6, ACSM3, ACTA2, ACTL6B, ACTN1, ACTRT3, ACY3, ADA2, ADAMTS1, ADAMTS19, ADCY4, ADGRB2, ADGRB3, ADGRG6, ADGRV1, ADIRF, ADM, ADSS1, AFDN, AFF1, AFG1L, AFP, AFTPH, AGPS, AGR2, AGRN, AHCYL2, AHNAK, AHR, AIFM2, AIFM3, AK3, AK7, AKAP12, AKAP9, AKR1A1, AKR1C1, AKR1C3, AKR1C8, AKTIP, ALB, ALDH1A1, ALG14, ALPK3, AMBP, AMD1, AMER3, AMIGO2, ANG, ANK1, ANKRD20A1, ANKRD30A, ANKRD34A, ANLN, ANXA1, ANXA11, ANXA2, AOPEP, AOX1, AP1S1, AP1S2, AP1S3, AP2A1, AP3B2, APC2, APELA, APLN, APLP1, APOA1, APOBEC3B, APOBEC3F, APOD, APOE, APOH, AQP3, AREG, ARFGEF3, ARHGAP18, ARHGAP26, ARHGAP27, ARHGAP42, ARHGEF10L, ARHGEF16, ARHGEF28, ARHGEF37, ARID3B, ARL4A, ARMCX3, ARMCX6, ARRDC1, ASB9, ASRGL1, ATF5, ATG16L2, ATG4A, ATG4D, ATG5, ATL1, ATP1B1, ATP6V0E1, ATP7A, ATP8A1, ATP8B1, ATP8B3, AVPR1A, B3GNT3, B4GALT1, BACE2, BAIAP2L2, BANK1, BCAR1, BCAR3, BCL11A, BCL3, BCL9L, BEX1, BEX2, BEX4, BEX5, BFSP1, BHLHE41, BICDL2, BID, BIRC3, BKGD, BLNK, BLVRA, BMAL1, BMAL2, BMP2, BNIP1, BSPRY, BTF3L4, BZW1, C11orf52, C12orf75, C17orf58, C19orf81, C1GALT1, C1QL4, C1orf115, C1orf116, C1orf210, C1orf226, C20orf96, C2CD2L, C2CD4C, C2orf15, C2orf72, C3orf18, C3orf52, C4orf33, C5, C6orf132, C9orf152, CA12, CA8, CAB39L, CACNA1B, CACNA2D1, CACNB2, CALB1, CALCA, CALM1, CALM3, CALML4, CALY, CAMK1, CAMK2D, CAMK2N1, CANT1, CAPN1, CAPN15, CAPN5, CARMIL2, CARTPT, CASP4, CASP9, CAST, CASZ1, CAT, CATSPERQ, CATSPERZ, CAV1, CBR4, CBX6, CCDC74A, CCDC74B, CCKBR, CCN1, CCR10, CD109, CD24, CD2AP, CD44, CD55, CD58, CD82, CDC42SE2, CDC50B, CDCA7L, CDH1, CDH2, CDKN1A, CDS1, CEACAM6, CELF3, CELF4, CEMIP2, CEP15, CEP55, CES5A, CFC1, CFHR4, CFL2, CGA, CGN, CGRRF1, CHGA, CHGB, CHODL, CHRM1, CHRM2, CHRM3, CHRNA2, CHRNB2, CHRNE, CHST13, CHST2, CHST6, CITED2, CITED4, CKB, CLCN5, CLDN11, CLDN3, CLDN4, CLDN7, CLGN, CLRN3, CLU, CMTM8, CNKSR3, CNPPD1, CNRIP1, CNTNAP5, COA3, COBL, COL14A1, COL1A1, COL4A2, COL4A4, COMMD10, CORO1B, CORO2A, CORO7, CPAMD8, CPLX1, CPLX2, CPN1, CPNE4, CPPED1, CPT1A, CR2, CRB3, CREB3L4, CREB5, CRIP1, CRIP2, CRTC1, CRYBA2, CRYL1, CRYZ, CSGALNACT1, CTNNA1, CTNNA2, CTNNAL1, CTNND1, CTNND2, CTSC, CTSH, CX3CL1, CXCR4, CXXC4, CYB561A3, CYFIP2, CYP1A1, CYP1A2, CYP27A1, CYP27B1, CYP2J2, CYP4X1, CYSTM1, DAAM2, DBNDD1, DBNDD2, DBP, DCDC2, DCPS, DDAH1, DDB2, DDC, DDIT4L, DENND2B, DERA, DGAT2, DGKA, DGKZ, DHRS12, DHRS2, DHRS3, DHRSX, DHX36, DISP1, DISP2, DLG3, DMTN, DNAAF3, DNAAF9, DNAH2, DNAJA4, DNAJC22, DNAJC6, DNASE1, DPEP1, DPP4, DPYSL3, DPYSL5, DQX1, DRD5, DSC2, DST, DTNA, DUSP1, DUSP14, DUSP4, DUSP8, DYNLT3, E2F2, E2F8, ECE1, ECH1, ECHS1, EDEM2, EDN1, EDN2, EEF1A2, EEIG2, EEPD1, EGR1, EHF, EIF4E1B, ELAPOR1, ELF3, ELF5, ELMO1, ELMOD2, EMP1, EMP3, ENO2, ENPP1, ENPP4, ENPP5, ENTPD2, ENTREP2, EPAS1, EPB41L4A, EPB41L4B, EPCAM, EPPK1, EPS8, EPS8L2, EPS8L3, ERBB4, ERGIC1, ERICH2, ERO1A, ESCO2, ESPNL, ETFDH, ETNPPL, ETS2, ETV7, EXD3, EXOC3L1, EXOC6, F2RL1, F2RL3, FA2H, FAAH2, FADS3, FAIM2, FAM111A, FAM111B, FAM184A, FAM199X, FAM217B, FAM234B, FAM81A, FAR2, FARP1, FAS, FASTKD1, FAT1, FBLIM1, FCGRT, FDXR, FERMT1, FES, FEV, FGD4, FGF13, FGFBP3, FGFR3, FGL1, FHOD3, FIG4, FKBP1B, FLRT3, FMOD, FNBP1L, FNDC11, FNIP2, FOLH1, FOS, FOXL2, FOXN4, FOXO6, FOXRED1, FRAS1, FREM2, FRK, FRMD4B, FRMD5, FRY, FST, FTO, FUCA1, FUOM, FXYD3, FZD5, FZD8, GAB2, GABRB1, GABRB3, GABRE, GAD1, GAGE2B, GAL3ST1, GALK2, GALM, GALNT10, GALNT18, GALNT3, GALNT7, GAREM1, GAS2, GASK1A, GASK1B, GATA3, GATA6, GC, GCA, GCG, GDAP1, GDE1, GDF15, GFRA1, GFY, GGT1, GGTLC1, GGTLC2, GJB1, GLB1L, GLDC, GLS2, GLYATL1, GMEB1, GMPR, GNG12, GNPDA2, GNPNAT1, GOLGA1, GPM6A, GPNMB, GPR143, GPR158, GPR35, GPT, GPX2, GPX8, GRAMD1C, GRAMD2B, GRB7, GRIN1, GRM4, GSAP, GSKIP, GSN, GTF3C6, GUCY1A2, GULP1, GYG2, H1-3, H2AC6, H2AZ1, H2BC12, H4C8, HAUS2, HAVCR1, HBA2, HBB, HBM, HBQ1, HCN1, HCN2, HEATR5A, HEBP2, HELZ2, HES4, HES6, HES7, HGD, HGF, HHAT, HID1, HLA-A, HLA-B, HLA-C, HLA-DMB, HLA-DPB1, HLA-G, HMGB2, HMGCS2, HNF1A, HOOK1, HOPX, HOXA10, HOXA13, HOXA3, HOXA5, HOXA6, HOXA7, HOXA9, HOXB5, HOXB6, HOXB8, HOXB9, HOXC10, HOXC12, HOXC13, HOXC4, HOXC6, HOXC8, HPCA, HPSE, HS3ST1, HS3ST4, HSD11B1L, HSD3B7, HSH2D, HSPA4L, HSPB1, ICA1, ICAM2, ID1, ID2, ID3, ID4, IDH1, IDNK, IER2, IER5, IFIH1, IFITM2, IFITM3, IGF2BP3, IGSF22, IL10RB, IL15, IL17RE, IL1R1, IL1R2, IL1RAP, IMPA1, INHBA, INHBB, INPP5J, IQCN, IRF2BP2, IRF7, IRS1, IRX3, IRX5, ISG15, ISYNA1, ITGA1, ITGA3, ITM2A, ITPRIP, ITPRIPL1, JAKMIP2, JAZF1, JPH3, JRKL, JUN, JUND, KANK3, KAZALD1, KCNB1, KCNC1, KCNC3, KCNH2, KCNH6, KCNJ3, KCNK12, KCNK5, KCNS3, KCTD8, KDELR3, KHDC1, KIAA0408, KIAA1217, KIF12, KIF13B, KIF16B, KIFBP, KIRREL2, KISS1R, KLF12, KLF6, KLHDC4, KLHL1, KLHL2, KLHL36, KLK1, KLK11, KLK13, KLK15, KRT18, KRT8, KRT83, LAMB3, LARGE1, LARGE2, LASP1, LCP1, LDAF1, LGALS2, LGALS4, LGALS7, LGALSL, LGR5, LHFPL4, LHFPL6, LHX9, LIF, LIMA1, LIMCH1, LIMK2, LIN7B, LIPH, LLGL2, LMBRD1, LMNA, LMO4, LMTK2, LNX1, LNX2, LONRF2, LONRF3, LRAT, LRBA, LRFN2, LRG1, LRRC24, LRRC26, LRRC36, LRRC49, LRRC74BNL, LRRC8A, LRRC8B, LRRC8C, LRRK2, LRRTM4, LSR, LURAP1, LXN, LY6G5C, LY6K, LYPD5, MAGEL2, MAGI3, MAL2, MAMSTR, MAN1C1, MAN2A2, MAN2B2, MANEAL, MAP1LC3A, MAP2, MAP3K13, MAP4K2, MAPK13, MAPK4, MAPK8IP1, MAPK8IP2, MAPRE1, MAPRE2, MAPT, MAST1, MAST3, MAT1A, MB, MBNL2, MBP, MCCC2, MCTP2, MDFI, MDGA2, ME1, ME3, MECOM, MEF2B, MELK, MESP1, MET, MFNG, MFSD6, MGAT4A, MGP, MGST1, MGST3, MIA2, MICB, MID1IP1, MIEN1, MIF4GD, MINAR1, MISP, MITF, MKNK1, MKRN2OS, MLKL, MMD, MME, MMP15, MMP24, MMP9, MNS1, MOB3B, MOCS2, MOK, MOXD1, MPC2, MPP3, MPZL2, MRAP2, MROH6, MSMB, MT1A, MT1B, MT1G, MT1HL1, MT1X, MT2A, MTCL3, MTMR2, MTUS1, MUC13, MVP, MX2, MYADM, MYCN, MYD88, MYEF2, MYEOV, MYLIP, MYNN, MYO10, MYO1A, MYO1D, MYO5B, MYO5C, MYO6, MYO7A, MYOD1, MYORG, MYRF, MYRIP, NAB1, NACC2, NAGLU, NANOS3, NAPB, NAT1, NAT16, NCEH1, NCOA6, NCOA7, NDC1, NEBL, NECTIN4, NEFH, NELL2, NES, NET1, NEURL1, NEURL3, NFASC, NHERF4, NHSL1, NIPA1, NIPAL1, NMNAT2, NMU, NOS1AP, NOSTRIN, NOTCH3, NOXA1, NPC1L1, NPM2, NPTX1, NPY2R, NQO2, NR1H4, NRAS, NRGN, NRXN1, NT5C3A, NTRK2, NUAK2, NUDT18, NUP62, NUP62CL, NUPR2, NXPH1, OAS3, OCLN, ODAD2, ODAD3, ODAM, OGDHL, OGFRL1, OLFM2, ORM2, OSBPL10, OSCAR, OTX1, OVOL1, OXCT1, P2RY1, P2RY2, P3H2, P4HTM, PABPC4L, PACSIN1, PAFAH1B1, PAFAH2, PALLD, PAM, PAOX, PAPSS1, PAQR4, PAQR5, PARD3, PARD6A, PARM1, PBLD, PCBD1, PCDH1, PCDH11X, PCDH11Y, PCDH7, PCDHA1, PCDHA11, PCED1B, PCLAF, PCNA, PCSK9, PDE4D, PDGFB, PDGFC, PDGFRL, PDLIM3, PDSS2, PDZK1IP1, PER2, PERP, PGAP6, PGCKA1, PGM3, PGPEP1, PHEX, PHF19, PHGDH, PHGR1, PHKB, PHLDA2, PHLDB3, PHTF1, PHYHIPL, PIGA, PIK3R3, PIP, PIR, PITX2, PKIB, PKMYT1, PKP2, PLA2G10, PLA2G3, PLAAT3, PLEKHA2, PLEKHA6, PLEKHA7, PLEKHB1, PLEKHB2, PLEKHF2, PLK2, PLP2, PLPP3, PLPP4, PLPP5, PLPP6, PLS1, PLS3, PLXDC2, PLXNA2, PNCK, PNKD, PNPLA7, PODXL, POGLUT3, POLR3GL, PON1, POU3F2, POU5F1, PPFIA3, PPFIA4, PPFIBP2, PPIC, PPM1N, PPP1R13L, PPP1R2, PPP1R3B, PPP1R3D, PPP1R3F, PPP1R9A, PPP2R2B, PRAG1, PRAP1, PRDM13, PRDM6, PRELID2, PRKAA1, PRKAA2, PRKCH, PRLR, PROC, PROCR, PRODH, PROM2, PROS1, PRPH, PRR15L, PRR36, PRRG4, PRSS16, PRSS23, PRSS3, PSMB8, PSMB9, PTBP3, PTCD3, PTCHD1, PTGER1, PTGER4, PTH2, PTK2B, PTP4A1, PTPN18, PTPN3, PTPRB, PTPRK, PTPRN2, PTPRR, PWWP3B, PYGL, QNG1, QPCT, RAB18, RAB19, RAB27B, RAB32, RAB34, RAB3C, RAB3GAP1, RAB3IP, RAB6D, RAB9A, RADX, RALGPS1, RAMP1, RAP1GAP, RASA4, RASA4B, RASAL1, RASAL3, RASGEF1B, RASGRP1, RASIP1, RASSF7, RBL1, RBM11, RBM47, RBMS1, RCAN2, RDM1, RELL1, RELL2, RERG, RETREG1, RFFL, RFPL2, RGS16, RGS20, RGS3, RGS5, RHOC, RHOU, RHPN1, RHPN2, RIIAD1, RIMKLA, RIMS1, RIMS4, RIPK1, RIPK4, RIPOR1, RLN1, RLN2, RNASE4, RNASEL, RND1, RND2, RNF144B, RNF185, RNF208, RNF223, RNF43, RNFT1, RNFT2, RNPEPL1, ROR1, RPF2, RPRM, RPRML, RPS6KA3, RRM2, RSPH1, RTBDN, RTN1, RTN4, RUNDC1, RWDD2A, S100A10, S100A11, S100A2, S100A6, S100P, SACK1E, SACK1G, SALL2, SAMD10, SAMD12, SAMD4A, SAP30, SAPCD2, SARM1, SATB1, SAXO5, SBK1, SCAMP2, SCAMP5, SCARA5, SCG3, SCGB1D1, SCGB1D2, SCGN, SCHIP1, SCIN, SCLY, SCN8A, SCNN1A, SCRN3, SCRT2, SCUBE2, SDC4, SDHAF4, SEC23A, SECTM1, SELENOM, SELENOP, SEMA3C, SEMA4D, SEMA4G, SEMA6A, SERAC1, SERINC2, SERPINB1, SERPINB5, SERTAD1, SERTAD2, SESTD1, SEZ6, SFN, SFXN3, SGK1, SGK2, SGMS2, SH2D4A, SH3BGRL2, SH3GL2, SH3RF1, SHANK2, SHC2, SHCBP1, SHD, SHISA5, SHKBP1, SHLD1, SHTN1, SIDT2, SIGIRR, SIPA1L2, SIX4, SKAP1, SKAP2, SKIL, SLAIN1, SLC10A7, SLC12A7, SLC13A3, SLC16A4, SLC17A4, SLC17A5, SLC18B1, SLC1A1, SLC1A3, SLC1A5, SLC22A23, SLC25A12, SLC25A19, SLC25A34, SLC27A2, SLC2A10, SLC2A12, SLC35D1, SLC35F1, SLC36A1, SLC39A11, SLC3A1, SLC3A2, SLC40A1, SLC43A3, SLC44A4, SLC4A2, SLC60A2, SLC7A14, SLC7A2, SLC7A5, SLC8A2, SLC9A1, SLC9A7, SLCO2B1, SLCO5A1, SLFN11, SLIT1, SLIT2, SLITRK1, SLITRK4, SLITRK5, SMAD6, SMARCA1, SMC1A, SMC6, SMIM31, SMPD3, SMPDL3A, SMPDL3B, SNAI1, SNAP25, SNAP91, SNPH, SNTB1, SNTG1, SNX10, SNX22, SOD3, SOHLH2, SORBS1, SORBS2, SORT1, SOWAHA, SOX2, SOX5, SOX9, SP8, SPAG9, SPATA18, SPATS2L, SPCS3, SPINK1, SPINT2, SPOCK2, SPRY2, SPRY3, SPTB, SPTBN4, SPTSSB, SQOR, SREBF1, SRPRA, SRPX, SRRM3, SRRM4, SSTR1, SSX2IP, ST14, ST3GAL5, ST6GALNAC2, ST6GALNAC5, ST8SIA4, STAMBPL1, STARD10, STAT6, STMN3, STMN4, STMND1, STOM, STOX1, STPG3, STX19, STX1A, SULT2B1, SUSD2, SVOP, SYBU, SYK, SYNGR2, SYP, SYPL2, SYT4, SYT5, SYT7, SYTL2, TAC3, TACC2, TAGLN2, TAOK3, TAP1, TBC1D9, TCAF1, TCEAL9, TCP10L, TDRD7, TECPR1, TEP1, TFF2, TFPI, TGFB3, TGFBRAP1, THBS1, TIGD3, TIMP2, TIRAP, TJP2, TJP3, TK1, TLDC2, TLE6, TLX2, TM4SF5, TM7SF2, TM7SF3, TMBIM1, TMC5, TMCC2, TMED6, TMEM125, TMEM135, TMEM141, TMEM144, TMEM145, TMEM151A, TMEM178B, TMEM191B, TMEM198, TMEM210, TMEM229B, TMEM253, TMEM266, TMEM38A, TMEM38B, TMEM45A, TMEM45B, TMEM54, TMEM62, TMEM87A, TMEM87B, TMLHE, TMPRSS4, TMSB15B, TMSB4X, TMT1B, TMTC1, TMX4, TNFRSF12A, TNFRSF14, TNFSF15, TNFSF9, TNIK, TNNI3, TNNT1, TNS3, TOB1, TOM1L1, TOX3, TP53I11, TPBG, TPBGL, TPD52L1, TPPP3, TRIB1, TRIM3, TRIM37, TRIM49, TRIM49D1, TRIM56, TRIM6, TRPC1, TRPC3, TRPM4, TRPT1, TSPAN1, TSPAN13, TSPAN15, TSPAN3, TSPAN33, TSPAN8, TTC39A, TTC9B, TTR, TTYH1, TUBA3C, TUBA4A, TUBB2A, TUBB2B, TUBB3, UBE2D4, UBL3, UCHL1, UGT1A6, UGT2B10, UGT2B11, UGT2B15, UGT2B4, UGT2B7, UGT8, ULK3, ULK4, UNC13A, UNC13B, UPP1, USB1, USP18, USP3, USP53, UTRN, VASP, VAV1, VCAN, VEGFC, VGF, VIL1, VMP1, VPS13C, VPS26C, VRK3, VTA1, VWA5B2, WASF3, WIPF3, WLS, WWC2, XK, XKR7, YAP1, YBX1, YIPF6, ZBED3, ZBTB20, ZC3H12B, ZCCHC24, ZDHHC2, ZDHHC21, ZFAND6, ZFHX2, ZFP36, ZFP36L2, ZFP91, ZFYVE28, ZG16, ZMAT1, ZMIZ2, ZNF219, ZNF226, ZNF385B, ZNF438, ZNF503, ZNF524, ZNF527, ZP3, ZSCAN10, ZSCAN16, ZSWIM5, ZSWIM9
Column: 41467_2026_77701_MOESM4_ESM.xlsx-Table_S2-Unnamed_5

Genes (946): A1CF, A2M, A2ML1, A4GALT, A4GNT, AAAS, AACS, AAGAB, AAK1, AASDH, AASS, AATF, ABAT, ABCA1, ABCA12, ABCA13, ABCA4, ABCA5, ABCA7, ABCB10, ABCB4, ABCB5, ABCB6, ABCB8, ABCB9, ABCC1, ABCC11, ABCC12, ABCC2, ABCC4, ABCC6, ABCC9, ABCD1, ABCD2, ABCD3, ABCF3, ABCG2, ABCG8, ABHD10, ABHD11, ABHD12, ABHD16A, ABHD16B, ABHD17A, ABHD17B, ABHD18, ABHD2, ABHD3, ABHD5, ABHD6, ABHD8, ABI1, ABI2, ABL1, ABL2, ABLIM1, ABLIM2, ABLIM3, ABR, ABRACL, ABTB1, ABTB2, ACAA1, ACAA2, ACACA, ACAD9, ACADL, ACADS, ACADVL, ACAP2, ACAT1, ACAT2, ACBD3, ACBD5, ACBD6, ACBD7, ACD, ACE, ACER2, ACER3, ACIN1, ACKR3, ACKR4, ACLY, ACMSD, ACO1, ACOT11, ACOT12, ACOT2, ACOT7, ACOT9, ACOX3, ACOXL, ACP2, ACP3, ACP5, ACP6, ACSBG1, ACSF2, ACSL1, ACSL3, ACSL4, ACSL5, ACSM3, ACSM6, ACSS2, ACSS3, ACTB, ACTC1, ACTG1, ACTL10, ACTL6A, ACTL7B, ACTN1, ACTN4, ACTR1B, ACTR3, ACTR6, ACTR8, ACTRT1, ACTRT3, ACVR1B, ACVR2A, ACY1, ACY3, ACYP2, ADAM10, ADAM11, ADAM17, ADAM2, ADAM22, ADAM28, ADAM29, ADAM7, ADAM9, ADAMDEC1, ADAMTS3, ADAMTS5, ADAMTS6, ADAMTSL1, ADAMTSL5, ADAP1, ADAR, ADAT1, ADAT3, ADCK5, ADCY10, ADCY6, ADCY7, ADCY9, ADD3, ADGRB2, ADGRB3, ADGRE5, ADGRF1, ADGRF3, ADGRF5, ADGRG1, ADGRG3, ADGRG6, ADGRG7, ADGRL1, ADGRL2, ADGRL3, ADGRL4, ADGRV1, ADH1B, ADH4, ADH7, ADI1, ADIPOQ, ADIPOR1, ADIPOR2, ADK, ADM, ADNP, ADNP2, ADORA2A, ADORA2B, ADORA3, ADPRH, ADPRHL1, ADPRM, ADRA1A, ADRA2A, ADRB1, ADRB2, ADSS1, ADSS2, ADTRP, AEBP2, AEN, AFF1, AFF3, AFF4, AFG3L2, AFMID, AFTPH, AGA, AGAP1, AGAP3, AGAP4, AGAP6, AGBL3, AGFG2, AGGF1, AGL, AGMAT, AGMO, AGO1, AGO2, AGO4, AGPAT1, AGPAT2, AGPAT3, AGPAT4, AGPS, AGR2, AGR3, AGRN, AGT, AGTPBP1, AGTR1, AGTRAP, AHCTF1, AHCY, AHCYL1, AHCYL2, AHDC1, AHNAK, AHNAK2, AIDA, AIFM1, AIG1, AIP, AJUBA, AK2, AK5, AK7, AKAP1, AKAP10, AKAP11, AKAP12, AKAP13, AKAP19, AKAP6, AKAP7, AKAP8, AKAP9, AKIRIN1, AKIRIN2, AKNA, AKNAD1, AKR1A1, AKR1C3, AKR1C4, AKR1C8, AKR1D1, AKR1E2, AKTIP, ALAD, ALAS1, ALB, ALCAM, ALDH16A1, ALDH1A1, ALDH1A2, ALDH1L2, ALDH2, ALDH3A1, ALDH3A2, ALDH3B1, ALDH3B2, ALDH4A1, ALDH6A1, ALDH9A1, ALDOA, ALG10, ALG10B, ALG3, ALKBH1, ALKBH5, ALKBH7, ALMS1, ALOX15B, ALOXE3, ALPL, ALPP, ALS2, ALS2CL, ALX1, AMACR, AMBP, AMBRA1, AMD1, AMDHD1, AMELX, AMER3, AMFR, AMHR2, AMIGO1, AMIGO2, AMN, AMN1, AMOTL1, AMOTL2, AMPD2, AMPD3, AMY1B, AMY2A, ANAPC1, ANAPC15, ANAPC2, ANAPC4, ANAPC5, ANG, ANGEL1, ANGEL2, ANGPT4, ANGPTL1, ANGPTL2, ANGPTL3, ANGPTL4, ANK1, ANK2, ANK3, ANKDD1B, ANKH, ANKHD1, ANKIB1, ANKMY1, ANKMY2, ANKRA2, ANKRD1, ANKRD10, ANKRD13A, ANKRD17, ANKRD18B, ANKRD2, ANKRD26, ANKRD27, ANKRD28, ANKRD29, ANKRD30B, ANKRD31, ANKRD35, ANKRD36, ANKRD36B, ANKRD36C, ANKRD37, ANKRD39, ANKRD40, ANKRD46, ANKRD50, ANKRD54, ANKRD55, ANKRD6, ANKRD62, ANKRD7, ANKRD9, ANKS1A, ANKS1B, ANKS3, ANKUB1, ANKZF1, ANO10, ANO3, ANO6, ANO8, ANO9, ANP32A, ANP32E, ANTXR2, ANTXRL, ANXA1, ANXA11, ANXA2R, ANXA3, ANXA4, ANXA5, ANXA9, AOX1, AP1AR, AP1B1, AP1S1, AP1S3, AP2A1, AP2A2, AP2B1, AP2M1, AP2S1, AP3B1, AP3D1, AP3M2, AP3S1, AP3S2, AP4B1, AP4E1, AP4M1, AP4S1, AP5Z1, APAF1, APBB2, APBB3, APC, APC2, APEH, APELA, APH1A, APH1B, APIP, APLF, APLN, APLP2, APOA1, APOA4, APOA5, APOBEC3A, APOBEC4, APOD, APOL4, APOLD1, APOO, APP, APPL1, APPL2, APRT, AQP11, AQP3, AQP4, AQP7, AQP9, AR, ARF1, ARF3, ARF4, ARF6, ARFGAP2, ARFGAP3, ARFGEF1, ARFGEF2, ARFGEF3, ARFIP1, ARG1, ARG2, ARGFX, ARHGAP1, ARHGAP11A, ARHGAP11B, ARHGAP12, ARHGAP15, ARHGAP17, ARHGAP19, ARHGAP20, ARHGAP21, ARHGAP28, ARHGAP29, ARHGAP31, ARHGAP35, ARHGAP39, ARHGAP4, ARHGAP42, ARHGAP5, ARHGAP6, ARHGAP8, ARHGEF1, ARHGEF11, ARHGEF12, ARHGEF16, ARHGEF17, ARHGEF18, ARHGEF19, ARHGEF26, ARHGEF28, ARHGEF3, ARHGEF37, ARHGEF39, ARHGEF6, ARHGEF7, ARID1A, ARID1B, ARID2, ARID3A, ARID3C, ARID4A, ARID4B, ARID5B, ARL1, ARL13B, ARL14EPL, ARL17A, ARL2BP, ARL3, ARL4A, ARL5B, ARL6, ARL6IP1, ARL6IP5, ARL6IP6, ARL8B, ARLN, ARMC1, ARMC10, ARMC3, ARMC5, ARMC6, ARMC8, ARMH3, ARMH4, ARNT, ARPC5, ARRB1, ARRB2, ARRDC2, ARRDC3, ARRDC4, ARSA, ARSD, ARSG, ARSJ, ART4, ASAH1, ASAP2, ASAP3, ASB1, ASB11, ASB13, ASB14, ASB16, ASB4, ASB5, ASB6, ASB8, ASCC1, ASCC2, ASCC3, ASCL2, ASF1A, ASGR2, ASH1L, ASH2L, ASIC1, ASNSD1, ASPH, ASPM, ASRGL1, ASS1, ASTE1, ASXL1, ASXL2, ASZ1, ATAD2, ATAD2B, ATAD3A, ATF1, ATF3, ATF4, ATF6, ATF7, ATF7IP, ATG10, ATG101, ATG13, ATG2A, ATG2B, ATG4C, ATG5, ATIC, ATL1, ATL2, ATM, ATN1, ATOH1, ATOH7, ATOH8, ATP11C, ATP12A, ATP13A3, ATP1A1, ATP1A2, ATP1A4, ATP1B1, ATP1B3, ATP2A2, ATP2A3, ATP2B1, ATP2B4, ATP2C1, ATP2C2, ATP5F1A, ATP5IF1, ATP5MC1, ATP5MC2, ATP5MG, ATP5MJ, ATP5PO, ATP6AP2, ATP6V0A2, ATP6V0D1, ATP6V0E1, ATP6V1A, ATP6V1C1, ATP6V1C2, ATP6V1D, ATP6V1E2, ATP6V1G1, ATP6V1G3, ATP6V1H, ATP8A1, ATP8A2, ATP8B1, ATP8B2, ATP8B3, ATP8B4, ATP9A, ATPAF1, ATR, ATRNL1, ATRX, ATXN1, ATXN2, ATXN7, ATXN7L1, ATXN7L3, ATXN7L3B, AURKAIP1, AURKB, AVL9, AVPI1, AVPR1A, AVPR1B, AWAT1, AWAT2, AXDND1, AXIN1, AXIN2, AZGP1, AZIN1, AZIN2, B3GALNT2, B3GALT2, B3GALT4, B3GAT2, B3GAT3, B3GLCT, B3GNT3, B3GNT5, B3GNT6, B4GALNT3, B4GALT3, B4GALT4, B4GALT5, B9D1, BAAT, BABAM1, BACC1, BACH1, BACH2, BAG1, BAG5, BAG6, BAHCC1, BAIAP2, BAIAP2L2, BAIAP3, BAMBI, BANF2, BANK1, BARD1, BATF, BAZ1A, BAZ1B, BAZ2A, BBC3, BBIP1, BBOX1, BBS10, BBS12, BBS4, BBX, BCAM, BCAR1, BCAR3, BCAS3, BCAS4, BCAT2, BCDIN3D, BCHE, BCKDHB, BCL10, BCL11A, BCL2, BCL2L10, BCL2L11, BCL2L12, BCL2L14, BCL2L2, BCL3, BCL6, BCL6B, BCL7A, BCL9, BCL9L, BCLAF1, BCOR, BDH1, BDNF, BDP1, BEND3, BEND4, BEST3, BET1, BFAR, BFSP1, BFSP2, BHLHE41, BICD1, BIK, BIRC2, BIRC3, BIRC6, BLACAT1, BLM, BLNK, BLOC1S4, BLVRA, BLVRB, BLZF1, BMAL1, BMAL2, BMF, BMI1, BMP10, BMP2, BMP2K, BMP5, BMP8B, BMPR1A, BMPR1B, BMPR2, BMS1, BNIP1, BNIP2, BNIP3, BNIP5, BOC, BORA, BORCS5, BORCS6, BORCS8, BPHL, BPIFA2, BRAF, BRCA1, BRCA2, BRD2, BRD4, BRI3, BRI3BP, BRINP3, BRIP1, BRMS1L, BRPF1, BRPF3, BRS3, BRWD3, BSCL2, BSDC1, BSG, BTBD10, BTBD16, BTBD18, BTBD19, BTBD9, BTD, BTF3, BTG1, BTG2, BTG3, BTN2A2, BTNL2, BTNL8, BTRC, BUB1B, BUB3, BZW1, C10orf105, C11orf24, C11orf52, C11orf58, C11orf65, C11orf86, C11orf97, C12orf56, C12orf57, C12orf71, C12orf75, C12orf76, C14orf119, C14orf93, C15orf62, C16orf46, C16orf54, C17orf58, C17orf67, C18orf32, C18orf54, C18orf63, C19orf33, C19orf47, C19orf73, C19orf81, C19orf84, C1QL4, C1QTNF1, C1QTNF6, C1orf105, C1orf116, C1orf141, C1orf159, C1orf198, C1orf21, C1orf210, C1orf226, C1orf35, C1orf53, C1orf56, C1orf74, C2, C20orf144, C20orf203, C20orf96, C22orf23, C2CD2L, C2CD3, C2CD4D, C2CD5, C2orf69, C2orf72, C2orf76, C3orf38, C3orf80, C4BPB, C4orf33, C4orf36, C4orf46, C4orf51, C5, C5AR1, C5orf46, C5orf63, C6orf132, C6orf141, C6orf15, C6orf62, C7, C7orf25, C8B, CABCOCO1, CATSPERE, CC2D2B, CCDC198, CCDC32, CCDC9B, CDIN1, CFAP410, CFAP418, CFAP97D1, CHLSN, CIROZ, COA8, COQ8A, CSTPP1, CZIB, DCAF5, DCPH1, DEPP1, DIPK2A, DMAC2L, DORIP1, ERG28, FAM241A, FMC1, FSAF1, FYB2, HAPSTR1, HDIP1, HPF1, HROB, IL40, ILRUN, INAVA, INTS13, JAML, KICS2, LRMDA, MACIR, MEIOSIN, MOSMO, MTRFR, NOPCHAP1, PGCKA1, PHAF1, PLEKHG7, POPDC1, POU2AF2, PPDPFL, PRXL2C, QTGAL, RAB5IF, RBIS, REDIC1, RIMOC1, RIOX1, RLIG1, RMC1, RMP24, RMP64, RTL10, RTRAF, SAMTOR, SAXO5, SEM1, SMIM29, SNORC, SPMIP2, SPMIP3, SPMIP5, SPRING1, STUM, TCIM, TEDC1, TERB2, TEX44, TEX47, TLE5, TOP6BL, TRIR, TSBP1, UQCC6, VSIR, VXN, ZC3H11D, ZFHX3, ZFTA, ZSWIM9
Column: 41467_2026_77701_MOESM5_ESM.xlsx-Table_S3-Supplementary_Data_3_A_list_of_NCOA6-associated_genes_identified_by_ChIP-Seq_analysis_in_22Rv1_human_prostate_cancer_cells

Paper: PMC13669353 (part 1 of 3)
